Gene lists read by software from the paper's tables and supplementary files (Rummagene). Names were converted to human gene symbols, whatever the organism studied; row order is not kept.

Genes (19): BCL9L CAST FBXL7 HMGN5 ISM1 KTN1 MAP1A NAA15 NBN NUP188 PLEKHH3 POGLUT1 RDH10 RSPO2 SERTAD2 SETBP1 SNX6 TCEAL8 ZC3H13
Column: fgene-14-1168365.nxml--Gene_name
Caption: including SKP2, SULF1, TNC, ZFP36, CEBPB, BHLHE41, SOX9, VEGFA, MKNK2 and TUBB4B (Figure 8; **Table 3**)  Ten m6A-modified and OA-related key genes in OAUpregulatedTNCZFP36BHLHE41SOX9VEGFADownregulatedCEBPBMKNK2TUBB4B

Genes (8): BHLHE41 CEBPB MKNK2 SOX9 TNC TUBB4B VEGFA ZFP36
Column: fgene-14-1168365.nxml--Category

Genes (128): ADAMTS5 ADM ARHGEF2 ATOH8 AVPI1 BAG3 BCOR BHLHE41 BNIP3 BNIP3L BTG3 CCNJ CDC42EP4 CDKN1B CEBPB CFI CISH CMTR2 COQ8A DCP1A DDIT3 DDIT4 DDX24 DEPP1 DHRS13 DHRS3 DHX33 DIO2 EFNA1 ENC1 ETS2 FOXD2 FRMD7 FUT4 GADD45A GADD45B GALNT7 GEMIN4 GPT2 GRPEL1 GTPBP1 H3-3B HERPUD1 HES1 ING1 IRS2 JMJD6 KCTD21 KLF10 KRABD3 LRRC15 MAFF MIDN MKNK2 MPP2 MTFP1 MXI1 MYLIP MYO7A N4BP2L1 NDRG1 NR1D1 NXT1 PCDH12 PELO PER1 PFKFB3 PHF21A PHF8 PIM2 PIM3 PIP4K2B PMS2 POGLUT2 POSTN PPP1R15A PREX2 PRH2 PTPRU RAB11FIP5 RAB20 RARA RASSF7 RNF39 RSRC2 S100A4 SIAH2 SIN3A SKP2 SLC25A20 SLC25A51 SLC2A1 SLC30A5 SLC35B4 SLC38A3 SLC47A1 SMIM3 SNW1 SOX9 SSX2IP ST3GAL5 ST6GALNAC5 STC2 STK24 STX11 SULF1 TGFBI TIA1 TNC TRNAU1AP TSPYL2 TUBB4B UBAP1 UBC VANGL1 VEGFA WBP11 WDR45B WSB1 XBP1 ZFP3 ZFP36 ZKSCAN4 ZKSCAN7 ZMAT3 ZMPSTE24 ZNF28 ZNF557
Column: Table5.XLSX-Sheet1-Table_S5_134_hub_genes_screened_by_WGCNA
Caption: Click here for additional data file

Paper: PMC10203613
